Source: Rummagene, which extracts columns of genes from supplementary tables. Genes are given as human symbols even where the study used another organism, and not in the table's order.

Genes (1773): PATZ1 VIM ARHGEF2 MFHAS1 GDF10 GPR83 MFSD12 FCHO1 FHL2 SLC3A2 LAP3 ARHGEF3 ADAMTSL2 SH2D4B AFF2 EPN3 KIF21A GPR132 PKP3 CDK4 CDC6 XXYLT1 FITM2 SPINT1 CLEC11A TRPV3 GTSE1 CNTNAP2 KIF26B PHACTR1 OTOF KIAA0930 LAMB3 PTGIS DNAJC27 NIPAL3 ALDH3A2 MYO5B COL25A1 SUN2 DTX2 LSAMP DLGAP1 ARHGEF39 HOGA1 ZKSCAN4 NID2 ATG9B CRACD PCOLCE2 ZNF608 ACAD9 SVEP1 SLC22A5 KCNJ10 EMP2 ANKMY1 RHOC RAB25 PDE1C PTPRE CNDP1 RTN4RL1 DNA2 CIT PLXNA2 FSTL1 RGS4 PRIMPOL LRRN2 CCNF HIP1R CYTH4 MAT1A SHC2 USP27X OAF SLC16A9 DAPL1 ABCC3 CALHM5 GEMIN5 MAFB CRB1 MADD GJA5 GGCT GATA3 SULF2 SV2B PLEKHM2 B4GALT5 KRT82 MFSD6 HUNK EMP3 ARHGAP19 SQOR CEP170B HOPX DENND2D SMAD6 CALML4 SP6 SIGIRR ROBO2 MAPK13 RAB11FIP4 NR1D1 MMP15 TRERF1 C5AR1 TFAP2A NDEL1 SEC61A2 NFE2L3 TWIST1 CDCA3 GJB2 TSC22D3 DCTD LRRC32 SDC3 PRX EHMT2 VDR HMGN3 FBN3 PNMA1 ANKRD35 KCNK7 LIMK2 BNC1 YOD1 PROCR DSEL TUBA4A CPT1C NCF1 PID1 SRGN FBXO32 RASEF APLN MAP2K6 TBL1XR1 STAB2 ALDH1A1 ADGRL2 SYDE1 ZNF532 SEMA6B CARM1 PTPN6 OCLN ARID5B CORO2A SOSTDC1 GLCCI1 ST6GAL2 PNPLA2 CXCR6 DSG1 LGALS7 CTSA PRKCH PELI2 LRRC41 AGPAT2 BSPRY IGFBP2 TMEM134 KRT28 SRGAP2 DLG4 TNC ZNF185 PDIA4 CPNE4 EFCC1 ACTN4 CCK HMGA1 SIMC1 CDH11 ADCY8 LRIG1 GTF2IRD1 SELENBP1 DAGLA CHRNB4 CLDN4 GLG1 CST6 KIDINS220 MINDY1 DACT1 RNF122 MMP19 ESRP2 S100A2 POLE LGALS7B TRIM44 ERGIC1 SAMD11 RAB24 FA2H ITGAL CCL27 RBM4B TJP3 SURF1 ARHGAP31 TOX3 MATN4 XYLT2 TGFB3 EPB41L5 HOMER2 LARP6 PGLYRP2 FTO NDRG1 CXXC5 CDH5 TNFRSF13C ASL PROM2 CDKN2D PFKP RCAN2 MICAL2 FAT3 IL34 FIBIN ASXL3 PPT2 TGFBI SYT17 MTCL1 SCN5A ZNF521 DIPK1B PANX2 ADGRG5 SPSB2 CREB3L2 TMEM45B PRTFDC1 LRRC3 SDR16C5 ARL4D ZNF462 NTM ABL1 ATP6V1H RNF7 MYH11 PLAT SACK1H PLB1 GALNT16 ITGA11 WFIKKN2 HEG1 RND2 CCND3 ARF4 POR TMEM59L PCDHGB4 P2RY2 KRTCAP3 TTYH2 DBP NOS1 GRIN3B MRAP2 FKBP10 CRAT ZKSCAN2 KIF5C PAPSS2 GRM2 COL27A1 DACH1 EPB41L4A CHRNA2 EIF2B4 ZNF536 APBA1 ARMCX2 IGSF9B GPR45 MYLK TLE4 SLC22A17 MSX1 STAR SIX5 GNB5 PDGFC FBXO31 TRIM29 SPTLC3 PACS1 SOX11 TREX2 CNIH2 PROSER2 ATP2B2 TSPO PRRG3 BACE1 ADGRG1 HRCT1 ENTPD6 KHDRBS3 ELL2 FRRS1 RARB PIMREG GPC2 PCDHGA7 RET TMEM205 FKBP11 ATP1B1 TRAFD1 PRKDC ALDOA MRPS21 DEPDC7 TPX2 LMNB1 KIF20A THBS4 FMNL3 MAPKAPK3 CTTNBP2 PRRC2B FKRP ST6GALNAC2 PIP5KL1 SLPI CAPN8 TNFRSF12A KCNA6 RPS6KA2 PHKG2 ELF4 KBTBD7 FGFR1 CCNE1 MAP3K6 FBN2 NCAPD3 CPT2 SIRAL2 CENPI MEX3A ITGB4 ACADS VCAN ALOX15B THBS3 LRRC3B TREM2 JAG2 RHBDF2 STK17A RUNX1 ARHGEF16 IL1R1 SMO HOXB2 CKAP4 UCHL1 SPHK1 ADCY2 TXNDC17 RARA CAMK1G KCNAB2 AP5B1 SPIRE2 PAM MCTP2 KCNJ8 PTGER3 TLCD1 CACNA1A GCAT ANXA6 PNOC ARHGAP33 S100A16 VSIG8 CAMSAP3 PHF12 LAMC3 KRT23 ABCA12 CPT1A SYTL1 IER2 HOXD3 KCNA3 ACAN ACSF2 KRTAP11-1 BIRC5 MXD3 ZNF134 DSG4 LDLRAD3 ARHGAP44 PLEK2 PTBP3 FAM180A PRKCD PCDHGB6 ZC3H7B IL4I1 HMOX2 LYPD5 BPI KLK7 IVL PPFIBP2 MDFI STX1B SMAD7 TIPE3 PRICKLE3 HSD17B14 PTPN14 COL5A1 FLAD1 SRPX2 ARHGEF9 SIRT7 SLC9A2 EVL ZNF516 COL16A1 ZFPM1 B4GALT7 SMARCD2 BAMBI DMAC1 SLC2A3 ADIPOR2 CLDN3 ALDH2 CHST2 ELAC2 KLC3 PHF13 CKAP5 HMCN2 PTGS1 CA2 TSPAN9 CYTL1 RORC FOXO3 SLITRK2 ATP6V1D CLDN1 RNF19B EBF4 LPCAT1 CKS1B GPT2 DGKZ STEAP4 MID1IP1 CNOT8 BCL9 GNMT MKRN1 CCN5 MATN2 NUMA1 LPCAT3 LIX1 RGMB HIP1 TUBB6 VOPP1 MAP7 SEMA5A GJB5 S1PR3 DCLRE1B TUBA1A PELI3 KCNMA1 TSPAN5 ATP10B RAB38 MGLL NUMBL NEIL3 BRINP2 EPHA2 RHCG LIPC TM7SF2 BUB3 NPTX1 DPT FRS3 MCM4 IGDCC4 PIGZ GDPD3 MYO1D HOXD8 ADGRL1 SLC6A17 SLC35G1 ECM1 RAP1GAP MAP1S CPEB2 AFAP1 SCNN1A IMPA2 PPM1H IKZF4 MAZ RNF157 ABTB2 SLCO3A1 ANGEL1 THBS2 COL22A1 B4GALT4 GNB3 TRIM24 HPSE MRAS STIM1 EMX2 GSDMA CARS1 TBC1D30 DAPK1 PIPOX RAI1 DOCK2 NCAPD2 GPC3 MND1 FSCN1 B3GLCT VGLL3 ATP13A4 LGALS3 ACP5 MFAP4 ARID5A PNPLA6 ARNT2 FGFR3 RAB11FIP1 DEF6 CPM OBSL1 TMEM9B CDS1 AKNA PGLYRP1 DGAT2 RIMBP2 SUGP2 IFFO2 BNIPL PLA2G6 STK32B TMEM62 CCL24 TCP11L2 ERG VWA5A ATP6V1E1 SLC37A3 CDC42EP2 FOLR2 F2RL2 KCTD17 S100A14 ALDH9A1 APCDD1L KASH5 PCDHB7 SPAG5 PTGFRN UCP2 CDKN2B MYO19 PDE5A SUPT3H NID1 ADPRM SLC20A1 ATP6V1B1 LTB4R ADCY7 ITGA5 SEC14L1 GADD45B ATP6V0E1 HSPA2 MAFF BHLHE40 PLD2 FREM1 AHRR OLFML2B KRT80 RNF32 KLK10 PLXNA4 SULT2B1 GABRP PLA2G2F ELOVL4 GAREM2 HIPK4 CHI3L1 TGM1 ZNF385A NCKAP5 PTPRS LMNB2 AP2M1 ASF1B EXT1 ACP6 SLC40A1 GATM CACNA1G GPR17 TPCN1 ULK4 NKPD1 OPHN1 WDR45B HNRNPA1 TEX14 MTFP1 ZNF696 RAB44 HADHB SDK2 SETDB1 RASL11A NOD2 MAST2 PIEZO2 ALS2CL STXBP1 LRFN4 EZR GPR137 SH3GLB2 GCLC SMARCA2 RDH12 FMN1 SLC25A5 HRAS FAT1 HTATIP2 DMKN PAPPA2 WIPF1 EIF6 SLC25A33 RBFOX2 KRT25 PRRT2 DUSP5 UBE2C ATP6V0A4 TIMELESS CCDC85C RINL ST3GAL3 CTSH POFUT4 SH3PXD2A MAPRE2 SERPINB5 PAX1 ATP5MC2 AUTS2 SLC45A3 PHF11 RNF150 HHIP RNASE6 DNMT3A RIN1 KNTC1 FNDC4 TMEM98 WDFY4 MST1 EFNA1 ZSCAN2 TSPAN7 TICRR PCSK5 PLAGL1 FADS6 LHX2 ILDR1 HIF3A HOXC8 TNK1 LYSMD2 MROH6 CBS LOXL2 PCDHB14 ZBTB34 PRSS8 GALNT10 PLXDC1 SACS LTBP2 EGLN3 NME2 SARDH CTNNB1 GPR87 CKMT1B KIF23 RHOV PCDH12 CARMIL1 LDLR TRPM4 NPAS3 KLK11 ACTG2 SMAD3 MBOAT2 RPS6KA1 LRRC24 SLC5A10 ACTN1 GDNF UNK MCRIP2 SORCS2 ARHGEF37 TSPYL5 CDC42BPG USP38 SEMA6D SEMA5B PIP4K2C NDUFB9 PPL HOXB5 CHGA TBC1D5 ECH1 FOXM1 TOM1 SYT1 TOR3A GMIP USP11 RNF149 FAM124B NYNRIN ABRACL ADAMTS1 PCDHGA8 FHIP1A TMEM79 TACC2 LAMA4 CNTNAP1 AJUBA LGI3 CHPF PRKCZ ATXN10 KRT24 NGFR SH3YL1 MEST ABHD6 SIRT3 ASPRV1 MXD1 JMY AGTR1 COLGALT1 PCTP NPHS1 COL5A2 GFOD1 MREG HTR2A GALNT17 CASZ1 SNCA BMP4 NES KRT27 ANKRD22 SLC46A3 KIRREL3 RAPGEFL1 UNC5B ELOVL3 C1QL1 ATP2C2 CREG2 STEAP3 SBSPON RAB15 NT5M ELN MBD2 TTC39C SEMA6A FOXI3 METTL25 ADAM22 ARSI TRIM45 TMEM229B ZC3H12A PRKAG2 BUB1 DCBLD1 NIPAL2 PCDH18 BICDL2 ZNF423 TENM3 SELENON EXPH5 KIF19 GGCX COL5A3 ASRGL1 SPRYD3 RASSF7 GPR39 HSPA12B JAM3 PSAPL1 OVOL1 DLEC1 CHST14 CENPL THUMPD1 MALL TM7SF3 KIF14 CBX2 TRAM2 CLYBL SYT15 NLGN2 LYPD3 SMPD1 ARHGEF25 CADM1 ZBTB7B MYH14 CUEDC1 CD93 E2F7 SCARA3 KCNH2 CLU CPO CDCA8 MAP1B FAM110B RNF213 DSG3 MYOF KANK4 PCDHGA9 FOXN1 CLMN GLRX AFF1 CDKN1A EML4 GNA15 ARMCX4 CTSB SPRY3 NIPAL4 SACK1B NOTUM VEGFD PSPH CLCN6 DDAH1 DCLK3 FABP7 CIDEB MAP2K3 CLEC2L NYAP1 PDLIM1 P3H4 NRXN1 AKAP12 QTGAL LRP2 TXNRD1 CTNNBIP1 CDON TMEM88 PSRC1 SLC7A5 TDRD7 TCF7 LCN2 CRTAP NGF DENND2B SLC22A23 DLX3 PDGFRL EPHA1 GOLGA7B SOD3 CAPN5 DRC11 CACHD1 FOXL1 CBX7 TP63 MMP2 EPHA8 SLC35F6 BABAM1 TTC28 MEI1 ZSWIM4 LSR ZNF157 ADAMTS9 YPEL3 ISM1 ELP1 GDF11 SCG5 PLEKHG6 EMILIN2 B4GALNT3 MANEAL FES INSR MLPH CDAN1 CACNA1E HIVEP2 FLII ACE GTF3C1 PEX7 SMAGP CRB3 DDAH2 RTL5 PLCD1 DEDD2 ZBTB46 LBH STARD5 SPIB FOXO6 VASH1 TRAF3 RAB20 MYH10 TMEM132B PLVAP FGFBP1 RBM42 PER1 MT2A HLCS CA11 SHB RXRG FAM171A1 SNAI2 PTPRN EDC3 ENDOU DOK4 SERPINB8 EXOC3L1 NREP RASSF1 FKBP9 RASSF5 CEP126 FGF11 USP30 CRADD CMTM8 ADGRA2 CCDC8 GRK4 ARRDC2 TCP11 NTNG1 CDH1 VAT1L RACGAP1 NRBF2 COTL1 CHD3 STARD10 SEC14L4 PRRG2 DPYSL2 DRP2 ADAMTS4 NCAPG2 CENPT IRS1 RNF216 TREM1 PKP2 LRRC4B SPON1 MEIS1 GIT2 NUDT11 ARL16 SALL2 SPOCK1 CSF1 KAZALD1 ADGRV1 NTAQ1 GLIS3 SAP130 GPSM1 GUK1 BMP2 TCF7L1 PSD PPIP5K1 ACY1 SHKBP1 ATRNL1 PLA2G15 NOS2 SSH3 ERI3 C8G EHD3 IRX5 S1PR2 IGSF10 COL14A1 DBN1 NOMO1 NCCRP1 PKDCC SACK1E IGF2R SLC35C1 CCN2 CRISPLD1 HES6 ARHGAP8 CD74 SLC16A11 WWC1 WIF1 PHETA2 CD14 IL36R KRT8 MAPRE3 PLEKHA1 INKA1 RALGDS DPF1 SFRP5 ZNF385D NINJ2 TSTD1 GPX7 SYNGR2 GNGT2 PABPC1L2B CDR2L TRANK1 GAN COLGALT2 MNMIP1 TBC1D16 TTC7A TRAPPC2 SYT9 CALU STAC2 BST1 PAWR SNRNP25 TMEM254 CCNB2 PCDHGA2 CENPV PPFIA1 ATP1B3 CD9 ABCG2 FSTL4 GCNT7 SNTB2 HVCN1 PLEKHA6 WFDC1 KMT2A TRIM47 BASP1 ADAMTS17 NSD2 DTL GALNT13 FOXO1 GP5 TRAIP R3HDM2 SMG6 ADARB1 S100A1 STMN1 HOXD1 MVB12B BCORL1 EGR2 RNF126 TPM2 DPEP2 CHD6 EGFL8 KIFC1 CDH2 LRRC15 NAB2 GLUL TSKU ETV4 UBE2E2 FZD5 DBI CDH6 CLEC4A ATG16L2 EBI3 ARRDC1 XKRX NFATC4 SLC46A2 MTCL2 DCHS1 MYCN ASAP1 PEA15 EPHB1 ARHGEF5 CIDEA ASB9 JADE2 RNFT2 STXBP2 P3H1 IGFBP4 TGIF2 PHC1 MYO7A BARX2 BCKDHB PLEKHA7 TSKS SLC37A1 RAB3A ID2 MICALL1 TBX6 ADCY5 GPIHBP1 HASPIN DBNDD2 MSL1 PODNL1 NRXN2 ANGPTL2 PIAS3 FBXL7 THSD4 BAHCC1 BHLHE41 LHFPL2 TFAP2C F2RL1 ZNF346 PHF21A ABI3 BDH1 MRC2 CLDN8 TENT5B ZNF691 PLEKHG2 USP32 ST14 AP1M2 SLC66A2 PLCG2 FUT1 SH3GL3 PDE7B CSF2RB CNMD KCNK6 PLPP3 SLX4 EAF1 FANCI CRLF1 TXNIP FAM3B FBXO5 FGD1 EXT2 RNF128 F11R DLX4 SBSN CERS1 INTS14 SOX9 SVBP GOLM1 TRPV6 SUFU PALM2AKAP2 PXDN TUB PRCP RUNX1T1 NAPSA RHNO1 MEGF8 SLCO2A1 COL12A1 KRT35 RGS12 EFEMP2 HOXC13 RBBP4 SLC48A1 SACK1C HS3ST2 CLCA2 CAPG PRDM6 PIKFYVE PGM5 DSC3 MAL2 CBX5 HSBP1L1 DAB2 COL20A1 ICAM1 MDC1 FAM180B ST3GAL1 PPP2R1B FAM171A2 TP53INP2 CDKL5 HMGN2 MMP17 EGLN2 WNT2B DLGAP3 DNAJC6 ESM1 E2F8 ADAMTS18 SH3PXD2B OVOL2 VSTM4 TPGS2 KLHDC8A PDE6D DENND2A MOCOS ZNF213 BRSK1 ESRP1 RRM2 TAGLN2 TNFRSF18 KCTD11 KIRREL1 CCDC102A GLIPR2 DPP6 CLDN14 PI16 FAM131B CD300LG MAMSTR ZNF629 IL11RA SPIRE1 SCARB1 CAPNS2 DSP KAT6B EGR1 HSDL1 LARGE2 POGLUT2 PPME1 CTSD FREM2 FAM167B PRND AURKB GINS4 OTUB2 ANO10 ASTN1 HAPLN1 GJB3 ALOX5AP HSPG2 ACAA1 ZNF652 NUPR1 SUSD5 HOXC5 TRMT10A SPTBN2 IRX3 PAK6 PRSS53 ADAMTS14 CUBN C2CD2 CACNA2D3 SRC FBF1 NASP PPIF NRCAM PLPP6 GNAO1 SLC6A9 ABHD3 NAALAD2 ANTXR1 RGS14 TSPAN15 TNRC18 FAT4 CCN4 AHCY PRKAR1B CD164L2 NACAD IGF2BP2 EPB41L2 KLHL18 ARHGAP28 WNT11 MCEE AHDC1 PCDHA4 DCLK1 DCAF7 GLIS1 SLCO5A1 ATP10A ZWINT RGL1 TMEM81 BMP3 SERPINB2 PLAG1 IER3 MUSTN1 GSN SYN1 TAGLN TONSL TRPV4 CHP2 WNK4 KRT14 SPNS2 FBP1 NOA1 RAB26 SMOC2 FMOD ZFPM2 PLA2G4B HDAC7 SLC25A53 NCAM1 POFUT2 CYSTM1 IGSF3 RAD54L HTR1B ZNF496 DUSP2 KCNMB1 HS3ST3A1 LRP1 UNC93A ORC1 SLC39A8 ABHD5 EMILIN1 GUCA1A SLC2A10 PHF19 CLEC3B PERP HSD17B10 THSD7B KLHL21 NIBAN3 AQP3 METRN SLC25A20 CDCA7 ATAT1 PRDM1 TMEM240 CILP CLCN7 ASPM GAREM1 HCK WASF1 DSN1 PIP4K2B PYGL ESPL1 RAB6B CHRNE ENHO TBKBP1 PCGF2 GRB7 SLC20A2 FCSK EPM2AIP1 GAL3ST4 ZNF514 HACD4 ESPN DENND1C FAR2 RCOR2 AGMO SHISA6 KRT84 FNDC1 BCAS4 SDCBP TGFA TBC1D2B STK10 SPRY2 SH2D3C IGF2 NEURL1B NECTIN3 CTNS SULF1 LSM14B NAPRT DENND5A NNAT XKR5 ARMCX6 FANCG WDR86 GRAMD1A PLK5 LDAF1 SPTBN5 PRDM11 SRGAP3 PKP1 RECQL4 APOD KIF22 COL17A1 LAG3 PAPPA BEND5 ITGA9 FOSL2 CARD11 CARF CXADR EFNB3 CRACDL TTYH3 UBTD2 CKS2 SUSD2 SRRT NRP2 NUP155 ZW10 ARHGEF40 PHLDB3 ZNF70 PREX1 KIF18B GLTP PNPLA1 EPB41L4B PCYT1B DVL2 NDST3 DOC2B ABCC8 ABAT ANO9 GLDN PRSS27 PRMT5 CCR1 TNS3 CCND2 JAG1 CDKL4 SGSM2 NOP16 PRUNE2 WHRN TBX5 KCTD12 PDLIM2 VCAM1 PPP1R13L CNTN2 HIPK2 MFAP3L CELSR2 ADAMTSL1 PRR9 SLC38A3 ZNF502 LINGO1 SARM1 SLC9A9 TMC6 TACSTD2 EFHD2 EMILIN3 JUP ZNF827 CXCL16 ESYT3 VWCE PIM1 ZBTB47 FBLN2 TRIL MPPED2 GJA1 KIF24 ZFP36 SCAMP5 DPP7 NRM NRIP2 INPPL1 DNM1 FLNC DSTN TAGAP OLFML3 DCAF11 EPB41L3 RNF39 NSMCE2 HSD17B2 JPT1 MID1 RIPOR3 GALE GGACT KRABD2 C1QTNF1 KCNE4 GRIK5 TMEM132C ZNF318 GNG4 EPCAM SDC1 ADIRF ADAMTS10 CUL7 TLR4 ANGPTL6 SYTL3 CORO2B AKR1B1 AQP9 MSX2 SLC43A3 TMEM131L COL19A1 CHAD RWDD2A B4GALT2 FNDC5 HCLS1 KCND1 SLC7A7 HSPB8 ZNF750 ALX4 TMEM86A PTGER2 ELMO2 GRK5 FRAS1 EGFL6 RASL10B KRTDAP ANKRD65 CYRIA ARHGAP24 WNT10A TIE1 PTX3 SKIDA1 KRT16 NFIL3 SLC27A4 GREM1 TMEM54 CCND1 AMIGO1 TRIM46 AHNAK2 GPC4 ABCA4 UPP1 PLAC9 GALNT6 RIN3 SAMHD1 WNK2 LAMA1 ASB13 TYMS NT5E CERS3 PTK2 EFNA5 IL10RB PTGER4 MIMS2 KCNQ3 PADI3 SLC49A4 ALOX12 MKI67 PODN ENPP2 TEKT3 CAMK1 OLFML2A SIPA1 SASH3 SPATA24 MLEC KLF4 ADAMTS7 ADRA2A CMTM3 SFXN5 KRTAP3-1 SCN2B FZD10 SKAP2 EFNA3 POFUT1 ADTRP BTG1 JUNB TRIM10 PARP1 TSPAN6 YPEL1 SLC25A10 ABCC1 STXBP6 PTCH2 CENPW LYPD1 EPHB2 DIP2C PKLR GPR176 IRF6 WDR17 PLIN2 CCSER1 OPRL1 HCN2 SHC1 NUAK2 SLC15A1 ZCCHC3 PCDHB6 INHBB FLG MAOB SLC4A3 SERTAD1 GPRC5B EBP TSC22D2 CTPS1 TCTN3 SPP1 BCL6 KRT79 TM4SF1 SHISA2 PRR3 SEC14L5 SFN CRYM ARL10 ELOVL7 ASCC1 RFWD3 SGPP2
Column: pone.0151118.s011.xlsx-S5_Table-Unnamed_5; pone.0151118.s009.xlsx-S3_Table-Unnamed_1
Caption: up-regulated genes belonged to the KRT and KRTAP, such as KRT34, KRT33a, and KRT33b (**S5 Table**)  List of genes with different expression in eight profiles.(XLSX)  Click here for additional data file

Genes (7): CST6 HOXC13 MYOG DNER ACTB PRSS35 TRPV3
Column: pone.0151118.s007.xlsx-S1_Table-Unnamed_1
Caption: calculated using the 2-△△Ct method [27]. The primers used for qPCR are listed in **S1 Table**  List of primers for qPCR.(XLSX)  Click here for additional data file

Paper: PMC4784850
